Paper: PMC10614246
Gene lists read by software from the paper's tables and supplementary files (Rummagene). Names were converted to human gene symbols, whatever the organism studied; row order is not kept.

Column: ger-2023-0069-0010-531287.nxml--Symbol
Genes (23): IGFBP2, FOS, AKT1, GRN, ATR, UCP2, ELN, EFEMP1, C1QA, PDGFRB, APOE, NFKBIA, TGFB1, VCP, CEBPB, DGAT1, LMNA, NFKB2, PML, LRP2, PPM1D, JUN, CDKN1A

Column: ger-2023-0069-0010-531287.nxml--mRNA
Genes (15): UCP2, C1QA, PML, CDKN1A, GRN, CEBPB, TGFB1, NFKBIA, EFEMP1, DGAT1, FOS, VCP, JUN, AKT1, IGFBP2
